Paper: PMC9284009
Source: Rummagene, which extracts columns of genes from supplementary tables. Genes are given as human symbols even where the study used another organism, and not in the table's order.

Column: Table3.XLS-Sheet1-Supplementary_Table_S2_The_list_of_genes_cited_in_different_publications_identification_of_polymorphisms_data_selection
Caption: Click here for additional data file
Genes (49): TGFBR1, IL18, TNFSF4, TLR4, GATA3, GSTT1, CTLA4, BDNF, IL4, FLG, IL23R, SPP1, JAK1, TAS2R38, ACE, HRH1, STAT6, IRAK4, PTPN22, PDLIM7, NOS2, ADCY2, CYP27B1, ITGA4, IL6, TAP1, HLA-DQA1, FOXO3, HLA-DQB1, BMPR1B, IL27, CMA1, FOXP3, CYSLTR1, SFTPD, TAS2R13, CD14, IRF5, CD44, MRPL4, IL13, TNFAIP3, MUC5AC, TGFB1, SERPINE1, HAVCR2, TLR2, HLA-DRB1, ADAM33
